Paper: PMC10709543
Gene lists read by software from the paper's tables and supplementary files (Rummagene). Names were converted to human gene symbols, whatever the organism studied; row order is not kept.

Column: list_of_protein_targets_bbad441.xlsx-List1-Protein_Code
Caption: Click here for additional data file
Genes (36): ABL1, ACVR1, AKT1, ALK, BTK, CDK12, CDK4, CDK6, CSF1R, EGFR, EPHA2, ERBB2, FGFR1, FGFR2, FGFR3, FLT1, FLT3, FLT4, IDH1, JAK1, JAK2, JAK3, KDR, KIT, MAP2K1, MET, NRAS, NTRK1, NTRK2, PIK3CA, PIK3R1, RET, ROS1, SRC, TEK, ZHX2

Column: list_of_protein_targets_bbad441.xlsx-List1-Gene_Name
Caption: Click here for additional data file
Genes (43): ABL1, ACVR1, AKT1, ALK, BTK, CDK12, CDK4, CDK6, CSF1R, EGFR, EPHA2, ERBB2, FGFR1, FGFR2, FGFR3, FLT1, FLT3, FLT4, IDH1, JAK1, JAK2, JAK3, KDR, KIT, KRAS, MAP2K1, MET, MTOR, NRAS, NTRK1, NTRK2, PARP1, PDGFRA, PDGFRB, PIK3CA, PIK3CD, PIK3R1, RAF1, RET, ROS1, SRC, TEK, TP53
